Source: Rummagene, which extracts columns of genes from supplementary tables. Genes are given as human symbols even where the study used another organism, and not in the table's order.

Genes (8): AAAS AIRE CYP11A1 CYP11B1 CYP21A2 MC2R NNT NR0B1
Column: fendo-06-00113.pdf-2-gene_symbol

Genes (8): AAAS CYP11A1 MC2R MCM4 MRAP NNT STAR TXNRD2
Column: fendo-06-00113.pdf-3-gene_symbol

Genes (8): CYP11A1 CYP11B1 CYP21A2 MC2R MCM4 NNT NR5A1 TXNRD2
Column: fendo-06-00113.pdf-5-gene

Genes (10): AAAS CDKN1C CYP11A1 MC2R MCM4 MRAP NNT NR5A1 STAR TXNRD2
Column: fendo-06-00113.pdf-6-gene

Paper: PMC4525066
